Gene lists read by software from the paper's tables and supplementary files (Rummagene). Names were converted to human gene symbols, whatever the organism studied; row order is not kept.

Genes (956): AARS2, ABCF1, ABT1, ACSL4, ACTB, ACTR2, ACTR3, ACTR6, ACTR8, ADAT2, ADRM1, AIFM1, AIRIM, ALG11, ALG13, ALG2, ALYREF, ANAPC1, ANAPC10, ANAPC2, AP1G1, AP2M1, AP2S1, ARCN1, ARF1, ARFRP1, ARHGAP45, ARID2, ARL2, ARMC1, ARMC7, ARPC2, ARPC4, ATG9A, ATP13A1, ATP1B3, ATP2A2, ATP5F1A, ATP5F1B, ATP5F1D, ATP5MF, ATP5MG, ATP6AP2, ATP6V0C, ATP6V0D1, ATP6V0E1, ATP6V1A, ATP6V1B2, ATP6V1E1, ATP6V1G1, ATR, ATXN2L, AURKB, BANF1, BCL2, BCS1L, BIRC5, BLTP2, BOP1, BORCS8, BPTF, BRAP, BRF1, BRMS1, BRPF1, BTAF1, BUB1, BUB3, BUD23, BUD31, C18orf21, CABIN1, CAD, CARS1, CBFB, CCAR1, CCDC59, CCNA2, CCND3, CCNK, CCT2, CCT3, CCT4, CCT7, CD48, CDC123, CDC16, CDC20, CDC23, CDC27, CDC37, CDC42, CDC73, CDCA8, CDIN1, CDK1, CDK6, CDK7, CDS2, CDT1, CEBPA, CENATAC, CENPA, CENPE, CENPM, CENPO, CFAP20, CFAP298, CHAF1A, CHCHD4, CHD4, CHD8, CHEK1, CHMP2A, CHMP6, CHORDC1, CIAO2B, CINP, CITED2, CKAP5, CLP1, CLTC, CMPK1, CMTR2, CNEP1R1, CNOT1, CNOT3, COASY, COG1, COG3, COP1, COPA, COPB1, COPB2, COPE, COPS4, COPS5, COPS6, COQ5, COX11, COX20, COX5A, CPSF1, CPSF2, CPSF3, CPSF4, CRCP, CRLS1, CRNKL1, CSE1L, CSNK1A1, CSTF1, CSTF3, CTCF, CTDNEP1, CTR9, CYB5B, CYCS, DAD1, DARS1, DAZAP1, DBR1, DCLRE1B, DCTN4, DCTN5, DDOST, DDX17, DDX18, DDX20, DDX27, DDX47, DDX51, DDX52, DDX54, DDX55, DDX56, DDX6, DERL1, DEXI, DGCR8, DHDDS, DHODH, DHPS, DHX15, DHX29, DHX33, DHX37, DHX38, DHX9, DIS3, DLST, DMAP1, DNAJC11, DNAJC9, DNLZ, DNM1L, DNM2, DNMT1, DNTTIP2, DOLK, DOT1L, DPAGT1, DPH1, DPH3, DPP9, DR1, DTL, DUT, DYNC1H1, DYNC1I2, DYNLRB1, EBNA1BP2, ECD, ECSIT, EEF1E1, EEF2, EIF1AD, EIF2B1, EIF2B5, EIF3D, EIF3F, EIF3I, EIF3J, EIF3L, EIF4A1, EIF4A3, EIF4E, EIF4G2, EIF5A, EIF6, ELL, ELOB, ELOF1, ELOVL1, ELOVL5, ELP1, ELP3, EMC2, EMC3, EMC4, EMC7, EP300, EPN1, ERCC2, ERCC3, ERH, ESPL1, ETNK1, EXOC5, EXOC6, EXOSC2, EXOSC3, EXOSC4, FAAP100, FAAP24, FABP5, FAM86B1, FARSA, FARSB, FAU, FBL, FBXW7, FECH, FEN1, FGFR1OP2, FNTB, FPGS, FTSJ3, G2E3, GABPA, GAPDH, GART, GBE1, GCLC, GEMIN4, GEMIN6, GEMIN7, GET1, GET3, GET4, GINS1, GINS2, GINS4, GLMN, GMPPB, GMPS, GNB1L, GNL2, GNL3, GNL3L, GOSR2, GPHRA, GPN2, GPS1, GRPEL1, GRWD1, GSPT1, GTF2A2, GTF2B, GTF2E2, GTF2H2C, GTF2H3, GTF2H4, GTF2IRD2B, GTF3A, GTF3C1, GTF3C2, GTF3C4, GTF3C5, GTPBP4, GTSE1, GUK1, H2AC14, H2AC17, H2AC25, H2AC6, H2AZ1, H2BC11, H2BC13, H2BC9, H3C14, H3C15, HADHA, HARS1, HAUS3, HAUS4, HAUS8, HDAC3, HGS, HINFP, HIPK1, HJURP, HMGB1, HMGCS1, HMGN4, HMOX2, HNRNPH1, HNRNPK, HNRNPL, HNRNPU, HSD17B10, HSPA8, HSPD1, HSPE1, HUS1, HYPK, IARS1, IK, ILF3, IMP3, IMPDH2, INO80, INTS11, INTS12, INTS15, INTS2, INTS3, INTS6, INTS9, IPO11, IPO9, IPPK, IREB2, IRF8, IRS2, ISCU, ISY1, ITSN2, IWS1, JMJD1C, KANSL3, KARS1, KAT2A, KAT7, KAT8, KDM2A, KIF18A, KIF23, KIN, KLHL5, LAMTOR2, LAMTOR3, LAS1L, LCOR, LIAS, LONP1, LRR1, LSG1, LSM10, LSM12, LSM4, LSM5, LTO1, LUC7L3, LYRM4, MAD2L1, MAD2L2, MAGOH, MAK16, MARCHF5, MBD2, MBTPS1, MCL1, MCM2, MCM3, MCM3AP, MCM4, MCM5, MCM6, MCM7, MDH2, MDM2, MDM4, ME2, MED11, MED16, MED18, MED19, MED20, MED21, MED23, MED25, MED27, MED28, MED31, MED4, MED6, MED7, MED9, MEMO1, MEN1, MEPCE, MIA2, MIMS1, MIS12, MNT, MOCS3, MON2, MRPL4, MRPS10, MRTO4, MSMO1, MSTO1, MT1E, MTBP, MTF1, MTHFD1, MVK, MYB, MYC, MYH9, NAA15, NAA20, NAA50, NAMPT, NAPA, NARS1, NAT10, NCAPD3, NCBP1, NCBP2, NDOR1, NDUFA8, NDUFAB1, NDUFAF1, NDUFB9, NDUFV1, NEDD1, NELFA, NELFB, NELFCD, NFYC, NHLRC2, NIFK, NIP7, NMD3, NOB1, NOL10, NOL9, NOMO2, NOP10, NOP2, NOP56, NOP58, NOP9, NOPCHAP1, NPLOC4, NPM1, NRDE2, NRF1, NSA2, NSF, NSMCE1, NSMCE2, NUBP2, NUDCD3, NUF2, NUP133, NUP85, NUP98, NUTF2, NXF1, OIP5, ORC4, ORC6, OSGEP, PA2G4, PABPC1, PAFAH1B1, PAICS, PCBP1, PCID2, PCYT1A, PDE4DIP, PDPK1, PDSS1, PEDS1, PES1, PFDN6, PFN1, PGD, PGGT1B, PGK1, PGS1, PHAX, PHB1, PHB2, PHF12, PHF5A, PI4KB, PIK3R4, PIM1, PITPNB, PKMYT1, PLK1, PMF1, PNKP, PNO1, POLD1, POLD2, POLD3, POLE, POLE3, POLR1A, POLR1B, POLR1C, POLR1F, POLR2A, POLR2B, POLR2C, POLR2F, POLR2G, POLR2H, POLR2I, POLR2L, POLR3A, POLR3B, POLR3C, POLR3E, POLR3H, POLR3K, POMP, POP1, POP5, PPA1, PPAN, PPAT, PPCS, PPIL1, PPIL2, PPM1D, PPP1CB, PPP1R7, PPP1R8, PPP2CA, PPP2R2A, PPWD1, PQBP1, PREB, PRELID3B, PRIM1, PRKAA1, PRMT1, PRMT5, PRORP, PRPF19, PRPF31, PRPF38A, PRPF38B, PRPF4, PRPF8, PRR13, PSMA1, PSMA4, PSMA5, PSMA6, PSMA7, PSMB3, PSMB4, PSMC2, PSMC3, PSMC4, PSMC6, PSMD1, PSMD12, PSMD2, PSMD3, PSMD4, PSMD6, PSMD7, PSMG2, PSMG3, PSMG4, PTAR1, PTBP1, PTPA, PTPMT1, PTPN11, PWP2, RAB10, RAB1A, RAB5C, RABGGTA, RABGGTB, RACGAP1, RACK1, RAD1, RAD17, RAD51, RAD51C, RAD51D, RAE1, RAMAC, RAN, RANGAP1, RB1CC1, RBBP4, RBM12B, RBM14, RBM17, RBM22, RBM39, RBM48, RBMX, RCC1, RER1, RFC2, RFC3, RFC4, RFC5, RFK, RICTOR, RIDA, RIOK1, RMP64, RNASEH2A, RNF20, RNMT, ROMO1, RPA1, RPA2, RPA3, RPAP1, RPE, RPF2, RPL10A, RPL11, RPL13, RPL13A, RPL14, RPL15, RPL18, RPL23, RPL27, RPL27A, RPL28, RPL3, RPL30, RPL35, RPL35A, RPL36, RPL36AL, RPL37A, RPL4, RPL6, RPL8, RPLP0, RPLP2, RPP14, RPP21, RPS11, RPS13, RPS16, RPS19, RPS2, RPS20, RPS21, RPS24, RPS27L, RPS29, RPS3, RPS4X, RPS5, RPS6, RPS6KA1, RPS7, RPS9, RRM1, RRN3, RRP1, RRP12, RRP7A, RRS1, RSL1D1, RTCB, RUNX1, RUVBL2, SACM1L, SAE1, SAFB, SAMM50, SAP18, SARNP, SARS2, SART3, SBDS, SBNO1, SCAP, SCD, SDE2, SDHC, SEC13, SEC14L1, SEC61A1, SEH1L, SETD1A, SETDB1, SF1, SF3B4, SF3B5, SFSWAP, SH3GL1, SIK3, SKIC8, SKP1, SKP2, SLC11A2, SLC25A5, SLC35B1, SLC39A4, SLC7A5, SLU7, SMARCA5, SMC3, SMC4, SMC5, SMC6, SMU1, SNAP23, SNAPC3, SNAPC4, SNF8, SNRNP25, SNRNP27, SNRNP35, SNRPA1, SNRPD1, SNRPD3, SNU13, SNUPN, SOD1, SP3, SPC24, SPC25, SPCS2, SPDL1, SPI1, SPIDR, SPOUT1, SPRTN, SPTSSA, SRBD1, SREBF1, SRP19, SRP54, SRPK1, SRSF1, SRSF2, SRSF3, SRSF6, SRSF7, SS18L2, SSRP1, SSU72, STAG2, STAT5B, STEAP3, STK11, STN1, SUPT16H, SUPT4H1, SUPT5H, SUPT6H, SUZ12, SYMPK, SYNCRIP, TAF12, TAF1B, TAF1C, TAF6, TAF6L, TAMM41, TANGO6, TARS1, TBCB, TBCD, TBL1XR1, TBL3, TCEA1, TCF12, TCF3, TCOF1, TCP1, TELO2, TEN1, TERF1, TERT, TEX10, TFAM, TFAP4, TFB1M, TFB2M, TFDP1, TFRC, TGFBRAP1, TGS1, THG1L, THOC2, THOC3, TIMM10, TIMM23, TINF2, TIPIN, TM2D1, TM9SF2, TMED10, TMEM164, TNPO3, TOMM22, TOMM40, TONSL, TOP1MT, TOP2A, TOP2B, TOP3A, TOPBP1, TOX4, TP53RK, TPI1, TPT1, TPX2, TRAPPC1, TRAPPC3, TRAPPC9, TRIAP1, TRMT112, TRMT5, TRMT6, TRMT61A, TRNT1, TSG101, TSLIG1, TSR1, TSR2, TTC27, TTC4, TUBB, TUBG1, TUBG2, TUBGCP2, TUBGCP4, TUT1, TXNL4B, TYMS, U2AF1, U2AF2, U2SURP, UBA52, UBE2C, UBE2D3, UBE2G2, UBE2I, UBE2L3, UBE2M, UBE2N, UBE2T, UBE3D, UBL5, UBTF, UMPS, UPF1, UPF2, UQCRC1, UQCRC2, URI1, URM1, UROD, UROS, USP32, USP48, USP7, UTP18, UTP20, UTP23, UTP4, UXT, VARS1, VCP, VDAC3, VIRMA, VMA22, VMP1, VPS26A, VPS28, VPS72, WAC, WARS1, WBP11, WDHD1, WDR1, WDR12, WDR18, WDR25, WDR3, WDR33, WDR43, WDR74, WDR75, WDR77, WEE1, XRCC2, XRCC5, XRCC6, YAE1, YARS1, YARS2, YKT6, YRDC, ZBTB35, ZC3H18, ZMYND8, ZNF407, ZNF574, ZNG1A, ZPR1, ZSWIM8
Column: mmc4.xlsx-Dropout_at_FDR10-MOLM13
Caption: human CRISPR library, cultured for 30 days, and harvested to determine their gRNA content (**Table S3**)  Table S3. Human CRISPR Dropout Summary, Related to Figures 2 and 3The statistical result on gene depletion in all human cancer cell lines used in this study is shown. Depletion p values, depletion FDR, and RNA-seq counts (log10-transformed FPKM) are shown for each gene in each cell line. Note that genes whose RNA-seq count is ≤0.001 FPKM are all given a value of −3.5 as a log10-transformed value. Summaries of depleted genes in each human cancer cell line at FDR 20% or 10% are also shown in separate spreadsheets

Genes (570): AARS1, AARS2, AATF, ABCB7, ACIN1, ACLY, ACSL4, ACTR10, AHCYL1, AIRIM, ALDOA, ALG1, ALG14, ALG2, ALYREF, ANAPC10, AQR, ARFRP1, ARID2, ARL2, ARMC5, ARNT, ARPC4, ATP13A1, ATP5F1D, ATP5MF, ATP5PF, ATP6V0B, ATP6V0C, ATP6V1G1, AUP1, AURKB, B4GALT5, BANF1, BCAS2, BCL2, BIRC5, BRD7, BRF1, BRPF1, BUD31, C10orf88, CAPZB, CCND3, CCNK, CCT3, CDC123, CDC16, CDC23, CDC27, CDC73, CDCA2, CDK6, CDS2, CEBPA, CEBPG, CENPA, CENPC, CENPM, CENPO, CENPP, CENPW, CERS2, CHMP7, CHTF8, CIAO2B, CKAP5, CLASRP, CLP1, CNOT1, CNOT3, CNOT4, COA3, COA6, COG4, COPA, COPB1, COPS5, COPS6, COPZ1, COQ5, COX6C, CPSF2, CPSF4, CRCP, CRNKL1, CSE1L, CSNK1A1, CSNK2A1, CSNK2B, CSTF3, CTDNEP1, CTDP1, CTPS1, CWC25, DDX42, DDX47, DDX49, DDX51, DDX54, DDX56, DHDDS, DHPS, DHX9, DICER1, DKC1, DLD, DMAC1, DMAP1, DNAJC11, DNM2, DNMT1, DR1, DTL, DTYMK, EAPP, ECSIT, EEF2, EFTUD2, EIF3A, EIF3D, EIF4A1, EIF4A3, EIF5A, ELAC2, ELOF1, ELP3, ELP5, ENO1, ERCC3, ERCC6L, ESPL1, EXOC2, EXOC5, EXOSC3, EXOSC4, EXOSC8, EXOSC9, FANCA, FASTKD5, FBL, FDPS, FECH, FNTB, FPGS, GAB2, GAPDH, GART, GCLC, GEMIN2, GFM2, GGPS1, GINS1, GINS2, GMPS, GPHRA, GPS1, GPX4, GRWD1, GTF2A2, GTF2F2, GTF2IRD2B, GTF3C4, GTPBP4, H2AC11, H2AC14, H2AC16, H2AC17, H2AC18, H2AC6, H2AC7, H2BC11, H3C14, HAUS5, HDAC3, HINFP, HMGCS1, HNRNPM, HOXA10, HSPA9, HTATSF1, HYPK, IK, ILF2, ILF3, IMP3, IMP4, IMPDH2, INCENP, ING3, INO80, INO80B, INTS7, INTS8, INTS9, IREB2, ISCA2, KAT6A, KAT8, KEAP1, KIF11, KIF23, LARS2, LAS1L, LETM1, LIG1, LIG3, LIPT2, LONP1, LRPPRC, LRR1, LSG1, LSM11, LSM4, LSM5, LSM7, LTO1, MAD2L2, MARS2, MASTL, MBTPS1, MCAT, MCM2, MCM6, MCRS1, MDH2, MDM4, MED13L, MED20, MED24, MED27, METTL16, METTL17, MFAP1, MFN2, MIOS, MIPEP, MIS12, MOCS3, MRPL11, MRPL13, MRPL17, MRPL21, MRPL23, MRPL28, MRPL34, MRPL35, MRPL39, MRPL47, MRPL48, MRPL50, MRPL53, MRPL57, MRPS11, MRPS21, MTA2, MTG1, MTHFD1, MTIF2, MTO1, MTOR, MVD, MYB, MYC, MYH9, NAA15, NAA20, NAMPT, NANS, NARS1, NAT10, NCAPD2, NCAPD3, NCAPG2, NCAPH2, NCBP2, NDOR1, NDUFA13, NDUFA2, NDUFA8, NDUFAF1, NDUFAF3, NDUFAF8, NDUFB10, NDUFB4, NDUFB5, NDUFB9, NDUFC2, NDUFS1, NEDD8, NELFCD, NHLRC2, NIP7, NLE1, NOL6, NOP16, NOP58, NOP9, NPLOC4, NSF, NUDT21, NUP160, NUTF2, OLA1, OXR1, P4HA1, PABPC1, PAICS, PAM16, PCYT1A, PDCD2, PDE12, PDE4DIP, PDSS1, PFDN5, PFDN6, PFN1, PGK1, PGS1, PLK1, PLK4, PMPCA, POLD1, POLR1H, POLR2A, POLR2B, POLR2E, POLR2F, POLR2G, POLR2H, POLR2L, POLR3A, POLR3C, POLR3K, POLRMT, POP5, PPA2, PPAN, PPAT, PPIL1, PPIL4, PPP1R8, PPP2CA, PPP2R3C, PPP4C, PPWD1, PQBP1, PREB, PRELID3B, PRIM1, PRMT1, PRMT5, PRPF19, PRPF31, PRPF38A, PRPF8, PRR13, PSMA5, PSMA7, PSMB1, PSMB3, PSMB4, PSMC2, PSMC4, PSMD11, PSMD13, PSMD3, PSMD4, PSMG4, PTCD3, PTPA, PTPN11, RAB6A, RAD21, RAD51, RAD51AP1, RAD51C, RAN, RANGAP1, RBM14, RBM28, RBM39, RBM8A, RBMX, RBX1, RCC1, RFC2, RFTN1, RHEB, RINT1, RIOK2, RNASEH2A, RNF20, RPA1, RPAP1, RPE, RPF2, RPL11, RPL13, RPL15, RPL18, RPL19, RPL27, RPL27A, RPL3, RPL35, RPL36, RPL37A, RPL5, RPL8, RPLP0, RPP21, RPS11, RPS12, RPS16, RPS18, RPS19, RPS20, RPS21, RPS23, RPS29, RPS3, RPS4X, RPS6, RPS7, RPS8, RPSA, RRAGA, RRM1, RRM2, RRN3, RRS1, RTCB, RTEL1, RUNX1, SACM1L, SAE1, SAMD4B, SART3, SBDS, SCAP, SCO2, SDE2, SDHC, SEC13, SEC24B, SEC61A1, SETD1A, SETD2, SF1, SF3A3, SF3B3, SF3B5, SHQ1, SIN3A, SKP1, SLC20A1, SLC35A2, SLC35B1, SLC4A7, SLC52A2, SLC5A3, SLC7A5, SMARCB1, SMARCC1, SMC3, SMC4, SMC5, SMG5, SMG6, SMNDC1, SMU1, SNAPC3, SNRNP25, SNRPA1, SNRPB, SNRPD1, SNRPD3, SPC24, SPC25, SPOUT1, SPTLC2, SPTSSA, SRCAP, SRFBP1, SRP19, SRP54, SRSF1, SRSF2, SRSF3, SRSF6, SRSF7, STK11, STN1, SUPT5H, TAF1, TAF6, TBCB, TCF3, TELO2, TFAM, TFAP4, TFB1M, TFB2M, THG1L, TIMELESS, TIMM10, TIMM13, TIMM23, TINF2, TMED10, TNPO3, TOMM20, TOP1, TOP3A, TP53RK, TPI1, TPRKB, TPT1, TRA2B, TRAPPC1, TRAPPC3, TRIAP1, TRIM28, TRMT112, TRUB2, TSR2, TUBB, TUBGCP2, TUBGCP4, TUFM, TXNL4A, TXNL4B, U2SURP, UBE2D3, UBE2G2, UBE2I, UBE2J2, UBE2M, UBL5, UFC1, UFD1, UFSP2, UMPS, UQCRC1, URI1, URM1, USP36, USP7, UTP20, UTP6, VCP, VIRMA, WDHD1, WDR18, WDR24, WDR33, WDR43, WDR74, WDR75, WDR77, XRN2, YKT6, YRDC, ZBTB35, ZMAT2, ZNF217, ZNHIT3, ZPR1, ZWINT
Column: mmc4.xlsx-Dropout_at_FDR10-MV411

Genes (989): AARS1, AARS2, AATF, ABCB7, ABCE1, ABCF2, ABHD3, ABT1, ACIN1, ACO2, ACOT7, ACTB, ACTR2, ADSL, ADSS2, AFG2B, AGPAT2, AHCY, AKIRIN2, ALAD, ALG14, ALG2, ALYREF, AMD1, ANAPC10, ANAPC11, ANAPC2, ANAPC4, ANKFY1, ANKIB1, ANKLE2, AP1G1, AP2A1, AP2M1, AP2S1, AQR, ARFRP1, ARGLU1, ARMC7, ARPC4, ATP2A2, ATP5F1A, ATP5F1B, ATP5F1D, ATP5MF-PTCD1, ATP5MG, ATP5PD, ATP6AP1, ATP6V0B, ATP6V0C, ATP6V0D1, ATP6V0E1, ATP6V1A, ATP6V1B2, ATP6V1E1, ATP6V1G1, ATR, AURKB, BANF1, BAP1, BCL2, BCS1L, BECN1, BIRC5, BMS1, BNIP1, BPTF, BRD2, BRF1, BRMS1, BUB1B, BUB3, BUD23, BUD31, BYSL, C10orf88, CACTIN, CAD, CAP1, CAPZB, CBFB, CCDC22, CCDC32, CCNA2, CCND3, CCNF, CCNH, CCT2, CCT3, CCT4, CCT5, CCT6A, CCT8, CDC123, CDC16, CDC20, CDC23, CDC26, CDC27, CDC45, CDC5L, CDC6, CDC7, CDC73, CDCA3, CDIN1, CDIPT, CDK1, CDK6, CDK9, CDS2, CDT1, CEBPA, CENATAC, CENPA, CENPC, CENPK, CENPM, CERS2, CFL1, CFLAR, CHAF1A, CHEK1, CHMP2A, CHMP7, CHTOP, CIAO1, CIAO2B, CINP, CKAP5, CLNS1A, CLP1, CLTA, CLTC, CMPK1, CMTR1, CNEP1R1, CNOT11, CNOT3, COA3, COA5, COA6, COASY, COG3, COG8, COMMD3, COPA, COPB1, COPB2, COPE, COPS5, COPS6, COPS8, COPZ1, COQ2, COQ3, COQ4, COX11, COX20, COX4I1, COX7B, CPD, CPSF1, CPSF3, CPSF4, CPSF6, CRCP, CRLS1, CRNKL1, CSE1L, CSNK1A1, CSNK2B, CTDNEP1, CTDP1, CTPS1, CTR9, CTU2, CUL3, CXXC1, CYB5B, CYCS, DAP3, DARS1, DARS2, DBR1, DCTN4, DCTN5, DDOST, DDX20, DDX21, DDX27, DDX42, DDX49, DDX5, DDX51, DDX54, DDX55, DDX56, DELE1, DENND4A, DEXI, DGCR8, DHDDS, DHODH, DHPS, DHX15, DHX16, DHX33, DHX37, DHX8, DHX9, DIMT1, DKC1, DLD, DMAP1, DNAJC9, DNLZ, DNM2, DNMT1, DNTTIP2, DOLK, DPAGT1, DPH3, DPH6, DTL, DTYMK, DUT, DYNC1H1, DYNC1I2, DYNLRB1, ECD, ECT2, EEF2, EEFSEC, EFTUD2, EIF1, EIF1AX, EIF2B2, EIF2B3, EIF2B4, EIF2S2, EIF3A, EIF3B, EIF3D, EIF3H, EIF3I, EIF3J, EIF3K, EIF4A1, EIF4A3, EIF4E, EIF4G1, EIF4G2, EIF5, EIF5A, EIF6, ELAC2, ELL, ELOC, ELOF1, ELP3, ELP4, ELP5, ELP6, EMC2, EMC7, ENO1, ENY2, EP400, EPRS1, ERCC1, ERCC2, ERCC3, ERH, ESPL1, EXOC5, EXOSC1, EXOSC3, EXOSC4, EXOSC6, EXOSC8, EXOSC9, FANCI, FARS2, FARSA, FARSB, FAU, FBXO7, FDX1, FDX2, FDXR, FIS1, FLII, FNTA, FNTB, FPGS, FTSJ3, GAPDH, GART, GATC, GCAT, GCLC, GEMIN4, GEMIN5, GEMIN7, GEMIN8, GET1, GET3, GET4, GFER, GFI1, GGPS1, GINS1, GINS2, GLRX5, GMPPB, GMPS, GNAI2, GNB1L, GNL3, GPN2, GPX4, GRPEL1, GRWD1, GSPT1, GTF2A1, GTF2A2, GTF2B, GTF2E1, GTF2E2, GTF2H2C, GTF2H3, GTF3C1, GTF3C3, GTF3C4, GTF3C5, GTPBP4, H2AC12, H2AC16, H2AC17, H2AC18, H2BC11, H4C12, HARS1, HDAC3, HEATR1, HEMK2, HIRA, HJURP, HMGCS1, HNRNPA2B1, HNRNPC, HNRNPD, HNRNPH1, HNRNPL, HSPA8, HSPA9, HSPD1, HUS1, HUWE1, HYPK, IARS1, IBA57, IGBP1, IGF1R, IMP3, IMP4, IMPDH2, INTS11, INTS12, INTS3, INTS5, INTS6, INTS9, IREB2, IRF2BP2, IRF8, ISCA2, ITPK1, JMJD6, KANSL1, KANSL2, KAT8, KDSR, KIF11, KIF23, KIFBP, KIN, KMT2D, KTI12, LAP3, LARS1, LAS1L, LCMT1, LDB1, LETM1, LIAS, LIPT2, LMO2, LONP1, LRR1, LSM11, LSM2, LSM4, LSM7, LTO1, LUC7L3, LYL1, MAK16, MAPKAP1, MARCHF5, MARS2, MAT2A, MAX, MBD2, MBNL1, MBTPS1, MCAT, MCM2, MCM3, MCM3AP, MCM4, MCM5, MCM6, MCM7, MCRS1, MDN1, MED11, MED12, MED14, MED16, MED18, MED20, MED22, MED24, MED27, MED28, MED30, MED4, MED6, MED8, MED9, MEPCE, METTL1, METTL14, METTL3, MFN2, MIS12, MIS18BP1, MLST8, MLX, MMS22L, MNT, MOCS3, MPHOSPH10, MRGBP, MRPL21, MRPL28, MRPL34, MRPL38, MRPL4, MRPL41, MRPL43, MRPL46, MRPL47, MRPL52, MRPL53, MRPL55, MRPL57, MRPS11, MRPS14, MRPS18C, MRPS2, MRPS21, MRPS22, MRPS23, MRPS25, MRPS26, MRPS30, MRPS34, MRPS35, MSL2, MSTO1, MTHFD1, MVD, MYB, MYBBP1A, MYC, MYH9, NAA20, NAA50, NAMPT, NAT10, NCAPD2, NCAPG, NCAPG2, NCAPH2, NCBP2, NCOR2, NDC1, NDOR1, NDUFA11, NDUFA13, NDUFB7, NELFA, NELFB, NELFCD, NFE2L3, NHP2, NIFK, NIP7, NKAP, NKTR, NMT1, NOB1, NOC2L, NOC4L, NOL10, NOL12, NOL6, NOP16, NOP56, NOP58, NOP9, NPLOC4, NPM1, NR2C2AP, NRAS, NRDE2, NSA2, NSL1, NSMCE1, NT5C3A, NUBP1, NUBP2, NUDT21, NUP133, NUP155, NUP88, NUP93, NVL, OIP5, ORC5, ORC6, PABPC1, PAF1, PAFAH1B1, PAICS, PAK1IP1, PAM16, PARS2, PCID2, PCNA, PCYT1A, PDCD7, PDPK1, PEDS1, PES1, PFDN2, PFDN6, PFN1, PGAM1, PGK1, PGM3, PHAX, PHB2, PHF5A, PI4KB, PICALM, PIK3C2A, PITPNB, PLK1, PLK4, PMF1, PMF1-BGLAP, PMVK, POLG2, POLR1B, POLR1C, POLR1F, POLR2A, POLR2B, POLR2C, POLR2E, POLR2F, POLR2G, POLR2H, POLR2I, POLR2L, POLR3A, POLR3B, POLR3C, POLR3E, POLR3H, POLR3K, POP5, PPA2, PPAN, PPAT, PPCS, PPIL1, PPIL2, PPIL4, PPP1CB, PPP1R15B, PPP1R7, PPP2CA, PPP2R3C, PPP4C, PPWD1, PQBP1, PREB, PRELID1, PRELID3B, PRIM1, PRMT1, PRMT5, PRPF18, PRPF19, PRPF31, PRPF38A, PRPF4, PRPF6, PRPF8, PRR13, PSMA1, PSMA2, PSMA3, PSMA5, PSMA6, PSMA7, PSMB2, PSMB4, PSMB6, PSMC4, PSMC6, PSMD1, PSMD11, PSMD12, PSMD2, PSMD3, PSMD6, PSMD8, PSMG3, PSMG4, PTPA, PTPMT1, PTPN23, PUF60, RAB10, RAB14, RAB5C, RACGAP1, RACK1, RAD21, RAD51C, RAD51D, RAD9A, RAN, RANGAP1, RBBP4, RBBP6, RBFA, RBM12, RBM22, RBM25, RBM27, RBM39, RBM5, RBMX, RBSN, RCC1, RCL1, RFC3, RFC5, RFWD3, RHEB, RHOA, RIC8A, RINT1, RIOK1, RIOK2, RMP64, RNASEH2A, RNF168, RNF20, RNMT, ROMO1, RPA1, RPA2, RPA3, RPAIN, RPAP1, RPE, RPL10A, RPL11, RPL12, RPL13, RPL15, RPL17, RPL18, RPL18A, RPL23, RPL26, RPL27, RPL27A, RPL28, RPL3, RPL30, RPL31, RPL36, RPL37A, RPL4, RPL5, RPL6, RPL8, RPLP0, RPLP1, RPLP2, RPP21, RPP25L, RPP38, RPS11, RPS12, RPS14, RPS15A, RPS16, RPS18, RPS19, RPS2, RPS20, RPS21, RPS23, RPS24, RPS29, RPS3, RPS5, RPS6, RPS6KA1, RPS7, RPS8, RPS9, RRM1, RRN3, RRP9, RRS1, RSL1D1, RTCB, RTF2, RTN4IP1, RUVBL1, RUVBL2, SACM1L, SAE1, SAFB, SAMM50, SAP18, SART3, SBDS, SBNO1, SCAP, SCD, SCO1, SCO2, SDAD1, SDE2, SDHB, SDHC, SEC13, SEC61A1, SEH1L, SETD1A, SETD2, SETDB1, SF1, SF3A2, SF3B3, SF3B4, SF3B5, SF3B6, SFPQ, SFSWAP, SH3GL1, SHOC2, SKP1, SLC25A1, SLC35B1, SLC3A2, SLC5A3, SLC7A5, SLU7, SMARCB1, SMARCD1, SMARCD2, SMC1A, SMC2, SMC4, SMC6, SMG5, SMG6, SMU1, SNAPC1, SNAPC3, SNF8, SNRNP25, SNRNP27, SNRNP70, SNRPA1, SNRPB, SNRPD1, SNRPD2, SNRPD3, SNRPF, SNU13, SNW1, SOD1, SOD2, SPC24, SPC25, SPCS3, SPI1, SPOUT1, SPRTN, SPTLC2, SPTSSA, SRBD1, SREBF2, SRF, SRP19, SRP54, SRP9, SRSF1, SRSF11, SRSF2, SRSF3, SRSF7, SS18L2, STK11, STRADA, STUB1, SUPT16H, SUPT4H1, SUPT5H, SUPT6H, SUPV3L1, SYF2, SYMPK, SYS1, TADA2B, TAF10, TAF12, TAF5, TAF6, TAF6L, TAMM41, TARDBP, TBC1D14, TBCA, TBL3, TCP1, TECR, TEDC2, TELO2, TEN1, TFAM, TFB2M, TFRC, THAP11, THAP3, THOC2, THOC3, THOC5, TICRR, TIMM10, TIMM13, TIMM23, TIMM44, TINF2, TLK2, TMED10, TMED2, TMEM164, TMEM50B, TMX2, TOMM22, TOMM40, TONSL, TOP1, TOP2A, TOP3A, TOPBP1, TP53RK, TPI1, TPR, TPRKB, TPT1, TRA2B, TRAPPC1, TRAPPC3, TRAPPC4, TRAPPC5, TRIAP1, TRIB1, TRMT112, TRMT61A, TRNT1, TRRAP, TSLIG3B, TSR2, TTC1, TTC27, TTC4, TTF1, TTI2, TUBA1C, TUBB, TUBG1, TUBGCP4, TUFM, TUT1, TXN, TXNL4B, TYMS, UBA52, UBAP2L, UBE2D3, UBE2G2, UBE2I, UBE2J2, UBE2L3, UBE2M, UBL5, UFC1, UFD1, UNC45A, UQCRC1, UQCRC2, UQCRFS1, UROD, USP36, USP39, USP5, UTP20, UTP4, UTP6, UXT, VCP, VEZT, VIRMA, VMA21, VMA22, VPS53, WAPL, WBP11, WDHD1, WDR18, WDR3, WDR33, WDR36, WDR43, WDR5, WDR70, WDR74, WDR77, WNK1, WTAP, XAB2, XPO4, XRCC3, XRCC6, XRN2, YARS1, YARS2, YEATS4, YJU2, YRDC, YTHDF2, YY1, ZBTB35, ZCCHC9, ZEB2, ZFP36L2, ZNF407, ZNF574, ZNF668, ZNHIT1, ZPR1, ZRSR2, ZWINT
Column: mmc4.xlsx-Dropout_at_FDR10-HL60

Genes (1247): AAMP, AARS1, AARS2, AATF, ABCE1, ABCF1, ABHD3, ABT1, ACAD9, ACIN1, ACO2, ACOT7, ACSL4, ACTG1, ACTL6A, ACTR10, ACTR8, ADSL, AFG2B, AFG3L2, AHCY, AHCYL1, AHSA1, AIFM1, ALAD, ALG2, ALYREF, AMD1, ANAPC1, ANAPC10, ANAPC11, ANAPC2, ANKLE2, AP2M1, AP2S1, APBA2, AQR, ARCN1, ARF1, ARFRP1, ARID1A, ARIH1, ARL2, ARMC7, ARPC4, ATMIN, ATP13A1, ATP2C1, ATP5F1A, ATP5F1B, ATP5F1C, ATP5F1D, ATP5MF, ATP5PO, ATP6AP1, ATP6AP2, ATP6V0B, ATP6V0C, ATP6V0D1, ATP6V1A, ATP6V1G1, ATR, ATXN7L3, AURKAIP1, AURKB, BACC1, BAK1, BANF1, BANP, BAP1, BATF3, BAZ1B, BBC3, BCL2, BCLAF1, BCS1L, BIRC5, BMS1, BOP1, BPTF, BRD4, BRF1, BRF2, BTAF1, BUB1B, BUB3, BUD23, BUD31, BYSL, C1QBP, C6orf136, CAD, CAPZB, CARM1, CARS1, CBFB, CCAR1, CCDC86, CCNA2, CCND3, CCNK, CCNL1, CCT3, CCT7, CCT8, CDAN1, CDC123, CDC16, CDC20, CDC23, CDC26, CDC27, CDC37, CDC42, CDC45, CDC5L, CDC6, CDC7, CDC73, CDCA5, CDIN1, CDIPT, CDK1, CDK11A, CDK6, CDK7, CDK9, CDS2, CDT1, CEBPA, CEBPZ, CENATAC, CENPM, CFL1, CHAF1A, CHAF1B, CHCHD1, CHCHD3, CHCHD4, CHEK1, CHERP, CHMP2A, CHMP4B, CHMP6, CHORDC1, CHTOP, CIAO1, CIAO2B, CITED2, CKAP5, CLASRP, CLK2, CLNS1A, CLP1, CLPB, CLSPN, CMPK1, CMTR1, CNOT1, CNOT3, CNPY2, COA3, COA4, COA5, COA6, COA7, COG1, COG3, COG4, COG8, COPA, COPB1, COPB2, COPG1, COPS5, COPS6, COPZ1, COQ10B, COQ2, COQ4, COX10, COX11, COX15, COX18, COX20, COX4I1, COX5A, COX5B, COX6A1, COX6B1, COX6C, COX8A, CPOX, CPSF1, CPSF2, CPSF3, CPSF4, CRCP, CRLS1, CRNKL1, CS, CSE1L, CSNK1A1, CSTF3, CTC1, CTDP1, CTNNBL1, CTPS1, CYB5B, CYB5R1, CYC1, DAD1, DAP3, DAZAP1, DAZAP2, DBR1, DCTN2, DCTN3, DCTN4, DDB1, DDOST, DDTL, DDX10, DDX18, DDX20, DDX21, DDX27, DDX28, DDX41, DDX47, DDX49, DDX5, DDX51, DDX54, DDX56, DEXI, DGCR8, DHDDS, DHPS, DHX16, DHX33, DHX37, DHX8, DICER1, DIMT1, DKC1, DLD, DLST, DMAC1, DMAP1, DNAJA2, DNAJA3, DNAJC11, DNAJC9, DNLZ, DNM2, DNMT1, DOHH, DOT1L, DPAGT1, DPH1, DPH6, DPP9, DPY30, DR1, DTL, DTYMK, DUT, DYNC1H1, DYNC1I2, DYNLRB1, E4F1, EAPP, ECD, ECSIT, EEF2, EEFSEC, EFTUD2, EIF2B2, EIF2S1, EIF2S3, EIF3A, EIF3B, EIF3D, EIF3G, EIF3I, EIF3J, EIF4A3, EIF4G1, EIF5, EIF5A, EIF5AL1, EIF5B, EIF6, ELAC2, ELL, ELOB, ELOF1, EMC7, ENO1, EP300, EP400, EPRS1, ERAL1, ERCC1, ERCC2, ERCC3, ESPL1, EWSR1, EXOC3, EXOC5, EXOC6, EXOC8, EXOSC2, EXOSC3, EXOSC4, EXOSC6, EXOSC8, EXOSC9, FAAP100, FAHD2B, FAM50A, FANCD2, FANCI, FARS2, FARSA, FASTKD4, FASTKD5, FAU, FBL, FBXO7, FBXW11, FDX2, FEN1, FIS1, FNTA, FNTB, FOXK1, FPGS, FRAT2, FTSJ3, GABPB1, GAK, GAPDH, GART, GATB, GATC, GEMIN2, GEMIN4, GEMIN7, GEMIN8, GET3, GET4, GFER, GFI1, GGPS1, GINS1, GINS2, GINS4, GLRX3, GLRX5, GMPPB, GMPS, GNB1L, GNL2, GNL3, GOSR1, GOSR2, GPKOW, GPN2, GPN3, GPX4, GRAP, GRPEL1, GRWD1, GSPT1, GTF2A2, GTF2B, GTF2E2, GTF2F1, GTF2H3, GTF2H4, GTF2IRD2B, GTF3C2, GTF3C5, GTPBP4, GTPBP8, GUK1, H2AC11, H2AC12, H2AC14, H2AC16, H2AC17, H2AC18, H2AC20, H2AC6, H2AZ1, H2BC11, H2BC13, H2BC9, H4C12, HARS1, HAUS1, HAUS7, HCFC1, HDAC3, HEATR1, HGS, HIGD2A, HINFP, HIRA, HJURP, HLX, HMBS, HMGCR, HMGXB4, HNRNPH1, HNRNPK, HNRNPL, HNRNPU, HSD17B10, HSPA8, HSPA9, HSPD1, HUS1, HUWE1, HYPK, IARS1, IBA57, IFITM3, IGBP1, IGF1R, IK, ILF3, IMP3, IMP4, IMPDH2, INCENP, INTS1, INTS11, INTS3, INTS5, INTS8, INTS9, IPO13, IREB2, IRF2BP2, IRF8, IRS2, ISCA2, ISCU, JMJD6, KANSL2, KANSL3, KAT2A, KAT6A, KAT7, KAT8, KATNB1, KCMF1, KEAP1, KHSRP, KIF11, KIF23, KNTC1, KPNB1, KRR1, LAGE3, LAMTOR2, LARS1, LARS2, LAS1L, LDB1, LDLR, LETM1, LIAS, LIG1, LIG3, LONP1, LRPPRC, LRR1, LSG1, LSM10, LSM11, LSM12, LSM2, LSM4, LSM5, LSM7, LTO1, LUC7L3, LYL1, LYST, MAD2L1, MAD2L2, MAK16, MAP2K1, MAP2K2, MARS2, MAT2A, MAX, MBNL1, MBTPS1, MCAT, MCL1, MCM2, MCM3, MCM3AP, MCM4, MCM5, MCM6, MCM7, MCMBP, MDM4, MED11, MED12, MED14, MED16, MED17, MED18, MED19, MED20, MED22, MED23, MED24, MED25, MED26, MED27, MED29, MED30, MED4, MED6, MEF2C, MEF2D, MEPCE, METTL16, METTL17, METTL3, MFAP1, MFN2, MICOS13, MIMS1, MIOS, MLLT1, MRGBP, MRM2, MRPL10, MRPL11, MRPL14, MRPL17, MRPL19, MRPL20, MRPL21, MRPL23, MRPL24, MRPL27, MRPL28, MRPL32, MRPL34, MRPL35, MRPL36, MRPL37, MRPL38, MRPL4, MRPL41, MRPL43, MRPL44, MRPL46, MRPL47, MRPL49, MRPL50, MRPL51, MRPL52, MRPL53, MRPL54, MRPL55, MRPL57, MRPL58, MRPL9, MRPS10, MRPS11, MRPS12, MRPS14, MRPS16, MRPS18A, MRPS18B, MRPS2, MRPS21, MRPS22, MRPS23, MRPS24, MRPS25, MRPS26, MRPS28, MRPS30, MRPS33, MRPS34, MRPS5, MRPS6, MRPS7, MSTO1, MT1E, MTFMT, MTG1, MTG2, MTHFD1, MTIF2, MTO1, MTPAP, MTREX, MTRFR, MUC20, MVD, MVK, MYB, MYBBP1A, MYC, MYH9, MYO1G, NAA10, NAA15, NAA20, NAA50, NAF1, NAMPT, NAT10, NCAPD2, NCAPD3, NCAPG, NCAPG2, NCAPH, NCAPH2, NCBP1, NCBP2, NCKAP1L, NDC80, NDUFA11, NDUFA13, NDUFA2, NDUFA3, NDUFA5, NDUFA6, NDUFA8, NDUFA9, NDUFAB1, NDUFAF1, NDUFAF3, NDUFB10, NDUFB11, NDUFB2, NDUFB3, NDUFB4, NDUFB7, NDUFB9, NDUFC2, NDUFS1, NDUFS2, NDUFS3, NDUFS7, NDUFS8, NDUFV1, NEDD8, NELFA, NELFB, NELFCD, NFS1, NGRN, NHP2, NIFK, NIP7, NKAP, NLE1, NME6, NMT1, NOA1, NOB1, NOC4L, NOL10, NOL6, NOL9, NOMO2, NOP16, NOP56, NOP58, NOP9, NPLOC4, NRBP1, NSFL1C, NSL1, NSUN4, NUCLEOLIN, NUDC, NUDCD3, NUDT21, NUP214, NUP85, NUP88, NUP93, NUS1, NXF1, OGDH, OGT, OIP5, OPA1, OPA3, ORC6, OSBP, OSGEP, OXA1L, PABPC1, PAF1, PAGR1, PAICS, PAM16, PAN2, PARS2, PCBP1, PCID2, PCNA, PCYT1A, PDCD2, PDCD7, PDE12, PDE4DIP, PDPK1, PDSS2, PEDS1, PES1, PFAS, PFDN2, PFDN6, PGD, PGK1, PGS1, PHAX, PHB1, PHB2, PHF12, PHF23, PHF5A, PI4KB, PIEZO1, PISD, PKMYT1, PLK1, PMF1, PMPCA, PMPCB, PNKP, PNN, PNPT1, POLA2, POLD1, POLD2, POLD3, POLE, POLG, POLG2, POLR1B, POLR1C, POLR1E, POLR1F, POLR1H, POLR2A, POLR2B, POLR2C, POLR2D, POLR2E, POLR2F, POLR2G, POLR2H, POLR2I, POLR2L, POLR2M, POLR3A, POLR3B, POLR3C, POLR3E, POLR3K, POLRMT, POM121C, POP4, POP5, POT1, PPA2, PPAN, PPAT, PPFIA4, PPIL1, PPIL2, PPM1D, PPOX, PPP1CB, PPP1R8, PPP2CA, PPP2R1A, PPP4C, PPWD1, PRC1, PRDM1, PRDM10, PRELID1, PRELID3B, PRIM1, PRMT1, PRMT5, PRORP, PRPF19, PRPF31, PRPF38A, PRPF38B, PRPF4, PRPF6, PRPF8, PRR13, PSMA2, PSMA3, PSMA7, PSMB1, PSMB2, PSMB3, PSMB4, PSMC3, PSMC4, PSMD11, PSMD2, PSMD3, PSMG2, PSMG3, PSMG4, PTBP1, PTCD3, PTPA, PTPMT1, PTPN23, PTPN7, PUF60, PUS1, PWP2, RAB5C, RABGGTA, RABGGTB, RACGAP1, RACK1, RAD51, RAD51C, RAD9A, RAE1, RAMAC, RAN, RANBP1, RANBP2, RANBP3, RANGAP1, RARS2, RBBP4, RBM10, RBM14, RBM17, RBM22, RBMX, RBSN, RBX1, RCC1, RCC1L, RER1, RFC2, RFC3, RFC4, RFC5, RHOA, RHOBTB2, RHOT2, RIMBP3B, RINT1, RIOK2, RNF20, RNPC3, ROMO1, RPA1, RPA2, RPA3, RPAIN, RPAP1, RPF2, RPL10A, RPL11, RPL13, RPL13A, RPL14, RPL15, RPL18, RPL18A, RPL19, RPL23, RPL27, RPL27A, RPL28, RPL3, RPL31, RPL35, RPL35A, RPL36, RPL36A, RPL37A, RPL5, RPL6, RPL8, RPLP0, RPLP1, RPLP2, RPN2, RPP14, RPP38, RPS11, RPS12, RPS15, RPS16, RPS18, RPS19, RPS20, RPS21, RPS23, RPS24, RPS29, RPS3, RPS4X, RPS5, RPS6KA1, RPS7, RPS8, RPS9, RPTOR, RPUSD3, RPUSD4, RRM1, RRM2, RRP12, RRP7A, RRP9, RRS1, RTCB, RTEL1, RTN4IP1, RUNX1, RUNX2, RUVBL2, SACM1L, SAE1, SAFB, SAMM50, SAP18, SARS2, SART1, SART3, SBDS, SBNO1, SCAP, SCO2, SDAD1, SDE2, SDHAF2, SDHC, SEC13, SEC61A1, SEH1L, SENP6, SETD1A, SETD2, SETDB1, SF1, SF3A2, SF3A3, SF3B3, SF3B4, SF3B5, SF3B6, SFPQ, SFSWAP, SGF29, SH3BP5L, SHQ1, SIN3A, SIN3B, SINHCAF, SIRT7, SKP1, SLC20A1, SLC25A1, SLC25A6, SLC31A1, SLC35B1, SLC38A2, SLC3A2, SLC4A7, SLC52A2, SLC7A5, SMARCB1, SMARCD1, SMARCD2, SMC1A, SMC5, SMC6, SMNDC1, SMS, SMU1, SNAP23, SNAPC1, SNAPC2, SNAPC3, SNAPC4, SNAPC5, SNF8, SNRNP200, SNRNP25, SNRNP35, SNRNP40, SNRNP70, SNRPA1, SNRPB, SNRPD1, SNRPD2, SNRPD3, SNRPF, SNU13, SNUPN, SPC24, SPCS3, SPDL1, SPI1, SPOUT1, SPRTN, SRBD1, SRCAP, SRF, SRP54, SRPK1, SRRM2, SRSF1, SRSF10, SRSF2, SRSF3, SRSF6, SRSF7, SRSF9, SS18L2, SSBP1, STAG2, STARD7, STK11, STN1, SUGP1, SUPT16H, SUPT20H, SUPT5H, SUPT6H, SUPV3L1, SURF1, SURF6, SUZ12, SYMPK, SYS1, SYVN1, TACC3, TACO1, TAF10, TAF12, TAF1B, TAF1C, TAF2, TAF5, TAF6, TAF6L, TAMM41, TANGO6, TBCB, TBCD, TBL3, TELO2, TEN1, TERF1, TFAM, TFAP4, TFB1M, TFB2M, TFDP1, TFRC, THAP11, THOC3, THOC5, TICRR, TIMM10, TIMM13, TIMM22, TIMM29, TIMM44, TIMM9, TIMMDC1, TINF2, TLK2, TMEM183A, TMEM63A, TNPO3, TOE1, TOMM22, TOMM6, TONSL, TOP2A, TOP3A, TOPBP1, TOX4, TP53RK, TPI1, TPR, TPT1, TPX2, TRA2B, TRAPPC1, TRAPPC3, TRAPPC5, TRAPPC8, TRIAP1, TRIM28, TRIR, TRMT112, TRMT5, TRNAU1AP, TRNT1, TRRAP, TRUB2, TSC1, TSLIG1, TSR1, TSR2, TTC1, TTC27, TTC4, TTI1, TTI2, TUBA1B, TUBA1C, TUBB, TUBG1, TUBGCP2, TUBGCP4, TUBGCP6, TUFM, TUT1, TXNL4A, TXNL4B, TYMS, U2AF2, U2SURP, UBA1, UBA52, UBAP1, UBAP2L, UBE2D3, UBE2G2, UBE2I, UBE2J2, UBE2M, UBL5, UBR4, UBTF, UFD1, UMPS, UPF1, UQCC1, UQCRC1, UQCRC2, UROD, USB1, USP10, USP36, USP37, USP39, USP5, USP7, UTP11, UTP18, UTP20, UTP4, UTP6, UXT, VARS2, VCP, VHL, VMA22, VPS18, VPS25, VPS28, VPS53, VPS72, WAPL, WBP1, WDR1, WDR18, WDR24, WDR3, WDR33, WDR43, WDR59, WDR7, WDR70, WDR74, WDR75, WDR77, WDR82, WEE1, WNK1, XAB2, XPOT, XRCC3, XRCC5, XRCC6, YARS1, YARS2, YBX1, YIPF3, YKT6, YME1L1, YRDC, YTHDC1, YTHDF2, YY1, ZBTB11, ZBTB35, ZBTB7A, ZC3H18, ZC3HAV1, ZEB2, ZFP36L2, ZFR, ZMYND8, ZNF217, ZNF281, ZNF335, ZNF574, ZNF692, ZNF706, ZNF830, ZNG1A, ZNHIT1, ZNHIT2, ZPR1, ZRSR2
Column: mmc4.xlsx-Dropout_at_FDR10-OCIAML2

Paper: PMC5081405 (part 1 of 6)
